Paper: PMC7182533
Source: Rummagene, which extracts columns of genes from supplementary tables. Genes are given as human symbols even where the study used another organism, and not in the table's order.

Column: 41435_2019_Article_90.nxml--Gene
Caption: Table **2**  SNPs associated with circulating serum sgp130 levelsUnknownLOC105378515CRB1NR5A2ST3GAL6AS1GP130DPP6DGKBWRNOBP2BTTC39BCACNB2ARAP1TRHDELOC105370328LOC107984706SDK2ASIC 2FBN3ZMYND8
Genes (13): WRN ARAP1 CRB1 TRHDE ZMYND8 FBN3 CACNB2 SDK2 OBP2B TTC39B DPP6 DGKB NR5A2
